Paper: PMC12185683
Source: Rummagene, which extracts columns of genes from supplementary tables. Genes are given as human symbols even where the study used another organism, and not in the table's order.

Column: 41431_2025_Article_1814.nxml-Table_1-Gene; 41431_2025_1814_MOESM2_ESM.xlsx-Supplementary_Table_1-Unnamed_12
Genes (8): CHEK2, FANCM, HOXB13, MAX, NF1, POT1, PTEN, RECQL4

Column: 41431_2025_1814_MOESM3_ESM.xlsx-Supplementary_Table_2-Supplementary_Table_2_Cancer-predisposing_genes_tested_in_this_study
Genes (308): A2ML1, ACD, ADM, AIP, AKT1, ALK, AMH, AMHR2, ANKRD26, APC, AR, ARMC5, ASXL1, ATM, ATR, AXIN2, BAP1, BARD1, BLM, BMPR1A, BRAF, BRCA1, BRCA2, BRIP1, BUB1, BUB1B, BUB3, CARD11, CASR, CBL, CD27, CD70, CDC73, CDH1, CDH23, CDK4, CDKN1A, CDKN1B, CDKN1C, CDKN2A, CDKN2B, CDKN2C, CEBPA, CHEK2, CREBBP, CSF3R, CTC1, CTLA4, CTNNA1, CTR9, CYLD, DDB2, DDX11, DDX41, DGCR8, DICER1, DIRAS3, DIS3L2, DKC1, DLST, DNAJC21, DOCK8, EGFR, EGLN1, EGLN2, ELAC2, ELANE, ELOC, ELP1, ENG, EPAS1, EPCAM, ERCC1, ERCC2, ERCC3, ERCC4, ERCC5, ERCC6, ERCC6L2, ESR1, ESR2, ETV6, EXT1, EXT2, EZH2, FANCA, FANCB, FANCC, FANCD2, FANCE, FANCF, FANCG, FANCI, FANCL, FANCM, FAS, FASLG, FBXW7, FH, FLCN, FOXE1, FOXO1, FOXO3, G6PC3, GALNT12, GATA1, GATA2, GBA1, GDNF, GFI1, GNAS, GPC3, GPR161, GREM1, GRHL2, HABP2, HAVCR2, HAX1, HOXB13, HRAS, IDH1, IDH2, IGF2, IKZF1, IPMK, ITK, KIF1B, KISS1R, KIT, KLLN, KRAS, LHCGR, LIG4, LZTR1, MAD2L2, MAP2K1, MAP2K2, MAX, MBD4, MCM8, MCM9, MDH2, MEN1, MET, MINPP1, MITF, MLH1, MPL, MRE11, MSH2, MSH3, MSH5, MSH6, MSR1, MTAP, MUTYH, NAF1, NBN, NF1, NF2, NFIX, NHP2, NKX2-1, NOP10, NOTCH3, NPM1, NRAS, NSD1, NTHL1, NYNRIN, PALB2, PARN, PAX3, PAX5, PAX6, PAX7, PDGFB, PDGFRA, PDGFRB, PHOX2B, PIK3CA, PMS2, POLD1, POLE, POLH, POT1, POU6F2, PPM1D, PPP1CB, PRDM10, PRF1, PRKAR1A, PRKN, PRSS1, PTCH1, PTEN, PTPN11, PTPN12, RABL3, RAD21, RAD50, RAD51, RAD51C, RAD51D, RAD54L, RAF1, RB1, RECQL4, REST, RET, RHBDF2, RIT1, RNASEL, RNF43, RPA1, RPL11, RPL15, RPL18, RPL23, RPL26, RPL27, RPL31, RPL35A, RPL36, RPL5, RPS10, RPS15, RPS15A, RPS17, RPS19, RPS20, RPS24, RPS26, RPS27, RPS27A, RPS28, RPS29, RPS7, RRAS2, RTEL1, RUNX1, SAMD9, SAMD9L, SBDS, SDHA, SDHAF2, SDHB, SDHC, SDHD, SEC23B, SEMA4A, SFTPA1, SFTPA2, SH2B3, SH2D1A, SHOC2, SLC25A11, SLC26A3, SLC5A5, SLX4, SMAD4, SMAD9, SMARCA4, SMARCB1, SMARCE1, SOS1, SOS2, SPINK1, SPOP, SPRED1, SQSTM1, SRC, SRGAP1, SRRM2, STAT3, STK11, STN1, STX11, STXBP2, SUCLG2, SUFU, TBXT, TERF2IP, TERT, TG, THPO, TINF2, TMEM127, TNFRSF11A, TP53, TRIM28, TRIM37, TRIP13, TSC1, TSC2, TSR2, UBA2, UBE2T, UNC13D, USB1, VHL, WAS, WRAP53, WRN, WT1, XPA, XPC, XRCC2
